Paper: PMC11527607
Source: Rummagene, which extracts columns of genes from supplementary tables. Genes are given as human symbols even where the study used another organism, and not in the table's order.

Column: DataSheet2.xlsx-2_raw_plasma_proteins-Genes
Genes (643): PDLIM7 PGD NRP1 PGAM1 ARHGDIA UBA1 TLN1 KRT5 FSTL1 SELENOP IGF2 TUFM S100A12 IL33R ITGA6 C4BPB KRT4 SERPINA11 ITIH4 JCHAIN ART3 KRT2 CFHR4 SRC PDIA4 C4A TUBA8 FGL1 PLA2G7 CCT2 TUBA4A ORM2 VCL ALDH1A1 F11 PIP4K2A ADH1B MPO TBCA HK3 MDH1 FHL1 LSP1 CTSB PFKP RAP1A SPARCL1 ITGB3 PYGL TGFB1 GPX3 MAPRE2 PGM1 COLEC11 PDIA5 SKAP2 CTSG TUBB GLIPR2 A2M ANG CP SNCA MGP LUM AOC3 KRT1 SAA2 APP ADAMTSL2 CCT7 SPINK5 HPR CD177 MAN1A1 KNG1 TUBB1 HAMP CRTAC1 SHBG CD9 CDA C1S DAG1 LYVE1 ANK1 PPBP NHERF1 SERPINA7 GP1BB FUCA1 LILRA3 FBN1 FAH PTPRJ KRT14 ALDOB APMAP PRDX2 ALDOC C4B ABI3BP HTRA1 TBXAS1 HSPA8 CA3 MCAM GDI2 CLTC REG1B CDH2 C1RL CLEC3B BCHE AGT SFTPB CDH1 FGA APOB SRGN C5 TPI1 CACNA2D1 PCYOX1 FCN2 DSP ATP5F1B DMRT2 FERMT3 CSF1R TTR CYCS CHI3L1 RTN4 LCAT ISLR ANXA1 SELL HPX MASP2 ACTR2 SPTB IGFBP4 SERPINA1 SPARC MDH2 CCL14 GMFG PECAM1 SNAP23 SLC4A1 VASN TXNDC5 PRDX6 TPM3 PLEK ANXA5 GPI LDHB MPIG6B CFHR1 CD36 MMP8 ANPEP TNC F9 CSRP1 NAMPT H4C1 LEAP2 LAMP2 PDIA3 IGFBP2 IGFBP6 RARRES2 CCT3 ELANE STX11 SPINK1 RSU1 ACTN4 HBD HCLS1 CFB MTPN COMP HSPB1 PVR PLA2G2A EIF4A1 EEF2 CTSZ SERPINA10 CDH13 ACTR3 CFL1 IDH1 FAM3C ITGB2 CAMP CPN1 FGFBP2 ROBO4 APOE THBS1 TPM1 CTSS ALDOA FCGBP ITGA2B IDH2 OLFM1 HLA-B C6 LMAN2 CAVIN2 PI16 CAPZB PRDX5 F10 TXN PCSK9 COTL1 CDHR2 BLVRB CKM NCAM1 GSN FCN3 THBS4 CTSD PRTN3 RNASE1 HSPE1 C1orf56 EEF1G CFP PCOLCE HSPD1 DCD STOM PROS1 SERPINF2 CRISP3 PROZ FGG HSP90AA1 EFEMP2 F13A1 KLKB1 LRG1 S100A9 FBLN5 APOF MINPP1 CORO1A RAB2A HBA1 GDI1 PDE5A LAMP1 HSPA9 SH3BGRL3 TF YWHAE C1QA PYGB RAB1B C4BPA WARS1 HRG APOA2 VWF GP9 NAGLU S100A11 BST1 RAB27B PEBP1 RNH1 CAPNS1 IGFALS ERP29 B2M DSC1 C1QB IL1RAP MAPRE1 SELP ATP5F1A ICAM1 AFM YWHAQ LAMB1 PSMA1 FLNA NAP1L1 DBN1 PIGR CAT ERAP1 PTPRC CS GP1BA SERPINA3 KRT6B C8A CALD1 APOC4 ARHGAP45 YWHAH RETN RNASE4 ENDOD1 GRN SPP2 PLG SLC25A3 SERPINA4 IGF1 CPB2 ACTN1 ATP2A3 TFRC SERPINB1 GPLD1 REG1A ADA2 LBP ATRN JUP ANXA6 ACTBL2 LGALS3BP TREML1 ADAMTS13 ITGAM GSR S100A8 GSTP1 ST3GAL6 H1-5 S100A4 LASP1 SSC5D PPIF PDLIM1 BASP1 ANGPTL3 PGLYRP1 CCT8 IGFBP3 NPC2 KRT9 ARPC2 FGB KRT10 PLXDC2 DBH CAPZA1 COL1A1 LYZ APOD VAT1 HSPG2 CA2 FN1 BPGM POSTN RHOG PARVB GOT1 TGFB1I1 OGN CD5L PTPN6 CFH GCA IGFBP5 CFHR3 APOM LTA4H ADH4 HSP90AB1 B4GALT1 CFHR5 SVEP1 CLU SERPINA5 IGLL1 GNAI2 SND1 CETP MANF PSMA6 SEPTIN7 C3 CA1 MBL2 VCAM1 CST6 CST3 HSPA5 ALOX12 APOC2 ICOSLG QSOX1 PEBP4 ADIPOQ IGFBP1 WDR1 EMILIN1 HGFAC TPM4 NEXN PRDX4 FBLN1 CANX LRP1 FCER1G SPTA1 ENG DBNL APCS SOD3 TALDO1 MB CHIT1 PON3 P4HB PRG4 ASGR2 PTPRG GP6 GC CLIC1 LY6G6F SAA4 INHBC TYMP YWHAZ FETUB ZYX PTGDS CD14 ADAMDEC1 SERPINC1 MMP9 APOC1 KRT6A RAB7A PRSS3 CAP1 SERPIND1 KPRP HK1 GSTO1 VTN HSP90B1 MEGF8 AHSG SERPINF1 TNXB GAPDH CFHR2 TIMP1 IGF2R ACP1 KRT13 COL6A3 APOC3 VIM ARPC1B TFF1 PZP ALCAM PTX3 BPIFB1 CFD ANXA3 COL6A1 GNAQ EFEMP1 KIT ASL A1BG ALB HP PPIA STX7 MMRN1 GP5 APOH PON1 PLTP VNN1 CD44 CNDP1 PROC GOLM1 CORO1C KRT16 CDC42 PROCR UGP2 ECM1 HSD17B4 RBP4 ICAM2 GGH LAP3 LGALS1 ITIH2 H6PD RPN1 PARK7 TMOD3 CD93 LDHA HBB C7 TPP2 SOD2 F13B UGGT1 CHGA DLST CDH5 G6PD CFI CAPG PKM ATP5PO TKT ITIH1 DSTN C1R ZGRF1 MASP1 CALR MRC1 MYL9 ENPP2 F5 CRP PGK1 ITIH3 GANAB MNDA NOTCH3 MST1 CNN2 F7 GLRX F11R COL18A1 LIMS1 OAF SERPING1 ITGB1 SAA1 RAC2 HLA-A PDIA6 ARHGDIB MAN2A1 F2 AZGP1 OIT3 ARPC5 CHL1 VAPA ILK LPA VCP LTBP1 PRG2 APOL1 ARPC3 SOD1 VASP STIP1 SLC3A2 PNP TGFBI AZU1 CTBS LCP1 CAPN1 PRKCSH HYI CD163 PGLYRP2 STXBP2 MYH9 PF4 C1QC PEPD CPN2 CNTN1 TAGLN2 HABP2 MYL6 C8B BIN2 PFN1 C8G VSIG4 C2 PTGS1 SPP1 BPI HPSE APOA4 IGFBP7 FUCA2 ORM1 ADAMTSL4 MSN LTF BTD HLA-C PSAP GPX1 ARHGAP1 ENO1 LOC102724971 LCN2 AMBP CTTN F12 KRT78 PPIB CD59 MMP2 SERPINA6 C9 NID1 PADI4 FCGR3A DPP4 TMSB4X APOA1

Column: DataSheet2.xlsx-15_Plasma_CAP_vs_control-Protein
Genes (336): SERPINA3 CTBS PARVB FBLN1 C4BPB ALDOA OIT3 ICAM1 STOM SPARCL1 ADAMTS13 C1S CFHR2 C1QB BST1 COLEC11 RBP4 CFD HAMP TPM3 ACTR2 ITGA6 P4HB SERPINA7 BTD CD163 SERPINF2 CFB C4B ORM2 ITIH3 CORO1A LPA TUBB1 CFH COL6A3 PCYOX1 CAVIN2 APOD PDIA3 TIMP1 IL1RAP NRP1 CSF1R SAA1 MYL6 SERPINF1 ITIH2 LILRA3 CNTN1 C5 AFM CDH5 GSTO1 CPN2 BCHE SPARC PRDX6 F10 LDHB RNASE1 RNASE4 ENO1 SERPINA11 MINPP1 ATP5F1A PPIA F7 PGK1 CALR PCOLCE SERPINA1 CNDP1 PARK7 WDR1 FGL1 C3 COL18A1 SERPINA5 ZYX PRSS3 LYZ KNG1 GP5 GPX3 APOF MST1 B2M CAMP S100A9 NID1 CFP QSOX1 LUM HBA1 CD14 IGFBP2 PEPD F12 TAGLN2 PZP SPP2 PCSK9 MMRN1 PLXDC2 A2M C2 DBH PFN1 LAMP2 APOB GP9 APOC4 ITGB3 PIGR SFTPB CHL1 ICOSLG TNXB C1QC LYVE1 TUBB AHSG GP1BB ARHGDIB CORO1C GPLD1 APOL1 CRISP3 CETP A1BG FETUB C4A CRP APOA2 MBL2 HPX GSN CPN1 AZGP1 JCHAIN FGG GAPDH APOC2 LCAT FCN3 ANPEP APMAP RSU1 FCGBP TALDO1 APOH SELP LTBP1 VCL TPI1 CD5L ORM1 SOD3 ENPP2 IGLL1 MMP2 ISLR PLG ITGA2B FGA CFHR4 OLFM1 THBS1 VWF ST3GAL6 CLTC TFRC ITIH1 SELENOP IGFBP3 CFHR1 GP1BA LDHA MASP2 TNC MAN1A1 INHBC HABP2 PPIB VTN LRP1 SELL IGFALS S100A4 IGFBP6 VASN PLTP NCAM1 PROZ ECM1 C8B FGB PPBP FBN1 HPR APCS TLN1 CFL1 APOM MYH9 ATRN TUBA4A CD93 GSR PROCR CAT IGFBP7 CFI PRG4 TGFBI PON3 CRTAC1 MASP1 HSPG2 CD44 GRN TTR HP TPM4 FERMT3 CFHR5 HSPB1 F13A1 PI16 CA1 LRG1 ANG SAA4 TMSB4X IGF1 ADIPOQ IGFBP5 FBLN5 ITGB1 GC CTSD TF MRC1 F11 PTPRG PLA2G7 ALB PRDX2 FCN2 C8G PTPRJ PROC C7 C1RL CA2 CLU PON1 AGT PDLIM1 VASP EFEMP1 PGLYRP2 YWHAZ OAF ACTR3 GGH CLEC3B PKM ITIH4 APOA1 ALDOB MCAM ARPC1B IGF2 LCP1 HBD HSP90B1 AMBP C1orf56 LBP PLEK PF4 SERPINA4 HSPA8 CST3 THBS4 C1QA ACTBL2 SERPINA10 CLIC1 PTGDS SAA2 C9 ACTN1 SERPINA6 VCAM1 CPB2 FLNA ILK FN1 C6 APOC1 COMP F2 F9 LTF ICAM2 S100A8 LGALS3BP SERPINC1 SH3BGRL3 HGFAC SERPING1 SHBG C4BPA C8A PROS1 KLKB1 SERPIND1 HRG ZGRF1 CP HBB IGFBP4 APOC3 APOE HSPA5 PVR MSN CAP1 APOA4 F5 C1R LIMS1 F13B
